Paper: PMC7554251
Source: Rummagene, which extracts columns of genes from supplementary tables. Genes are given as human symbols even where the study used another organism, and not in the table's order.

Column: fmicb-11-548800.nxml--Clone
Caption: isolate (S15) had an IS30-family transposase insertion near the 3′ end of the gene (**Table 1**)  TrlG amino acid substitutions that result from the SNPs identified in the sequenced isolates, as well as isolates JA and JBS1S2S3S4S5S6S7S8S9S10S11S12S13S14S15S16S17S18S19S20S21S22S23S24S25S26S27S28S29S30JAJB
Genes (18): FAU, PSMD1, RPS13, RPS15, RPS16, RPS17, RPS18, RPS19, RPS20, RPS21, RPS23, RPS24, RPS25, RPS26, RPS27, RPS28, RPS29, RPS5
